Gene lists read by software from the paper's tables and supplementary files (Rummagene). Names were converted to human gene symbols, whatever the organism studied; row order is not kept.

Genes (5): SMARCA4, FAT1, NOTCH2, TP53, SETD2
Column: cjh-44-03-247.pdf-0-Unnamed_7

Paper: PMC10119717
